Paper: PMC11024247
Source: Rummagene, which extracts columns of genes from supplementary tables. Genes are given as human symbols even where the study used another organism, and not in the table's order.

Column: fimmu-15-1392546.nxml-Table_1-PTM
Genes (11): USP7 USP22 RNF125 TRIM21 USP8 FBXO38 FBXW7 NEDD4 OTUB2 SPOP OTUB1
